Paper: PMC11385095
Source: Rummagene, which extracts columns of genes from supplementary tables. Genes are given as human symbols even where the study used another organism, and not in the table's order.

Column: jciinsight-9-177729-s217.pdf-3-Gene
Genes (25): BPIFB1 H1-3 NFKBIA CST1 PDK1 SERPINB3 GAS6 KRT19 RRBP1 GPR183 PTP4A3 S100A6 H1-10 TXNIP CCND2 CITED2 JSRP1 ITGA6 FOSB TFF3 JCHAIN PECAM1 SLPI SDC1 WFDC2

Column: jciinsight-9-177729-s217.pdf-4-XBP1
Genes (33): CDKN1A FOXO3 SEL1L CAPN2 IRF4 FNDC3B POSTN IER2 TIMP1 ELL2 AHNAK SOCS3 CCR10 TMEM107 SLC38A2 JUN PABPC4 SPAG4 CD63 IL5RA ATF5 UAP1 LGALS1 DDIT4 TXNDC5 DUSP5 SCGB1A1 ANXA1 PRDM1 TPM4 DUSP1 CASP10 EMP3

Column: jciinsight-9-177729-s217.pdf-5-MAPKAPK2
Genes (35): KDELR1 ALOX15 ITM2C ATF3 RPN1 CRYBG3 AGR2 TNFAIP2 TMEM238 FCRL5 IER3 ARRDC3 ITGA8 TRIB1 ELF3 CHST15 CEP128 CREB3L2 TTC3 KIF21A CAV1 FXYD3 TNFAIP3 JUNB SLC7A5 AQP3 FNDC3A HIPK2 DENND3 NDRG1 CCR2 TENT5C C12orf57 TXN ALDH1L2

Column: jciinsight-9-177729-s217.pdf-6-CCDC88C
Genes (32): PHIP RSRC1 HSP90B1 RDX IRF2BP2 ACAT1 ERN1 LIME1 PLD3 EGR1 ABCA5 DDX3Y ACTN4 MLXIP PRDX4 ATXN1 UGGT2 LMNA CD59 PERP CCNL2 IGF1 PIM2 H2AC6 SCARB2 ITGA4 DPEP1 FTL GBP5 CLCC1 PHPT1 MAGED1

Column: jciinsight-9-177729-s217.pdf-7-Gene
Genes (31): TMSB10 LAPTM5 MS4A1 VPREB3 HLA-DRB1 STK17B CD74 HLA-DQA1 TMSB4X CD79A HLA-A HSP90AA1 RGS2 ACTG1 CD22 SERF2 DNAJB1 HLA-DPB1 CCDC144A HLA-DQB1 RGS13 ISG20 HLA-DPA1 HLA-DMA RASSF6 HLA-DRB5 PLCG2 ACTB ARPC3 HLA-DRA HSPA1A

Column: jciinsight-9-177729-s217.pdf-8-SYNE2
Genes (36): H3-3A SEPTIN7 UBA52 PFN1 CFL1 PARP1 IRAG2 HSP90AB1 SEPTIN6 CD37 PRDX1 ARHGDIB HLA-B GSTP1 MYL6 MZB1 BASP1 ZNF331 CD53 HLA-C ARPC1B JUND FAM107B CD79B FTH1 ATP5MG RGS1 MARCKSL1 CCDC88A CLEC2D SH3BGRL3 YWHAB POLD4 CD52 LTB GAPDH

Column: jciinsight-9-177729-s217.pdf-9-CYTIP
Genes (34): TMEM123 CXCR4 ARPC5 RABAC1 CCM2 BTF3 BTG1 NPM1 NCF1 SERP1 TCEA1 ST6GAL1 OAZ1 FAU ARPC2 EEF1A1 PDIA4 RFTN1 RACK1 HSPA1B CD83 LY9 OST4 CAP1 HNRNPA1 TNFRSF13C EZR MYDGF PPIB CLIC1 CHCHD2 PTMA TMBIM6 PDIA3

Column: jciinsight-9-177729-s217.pdf-10-ATP5MF
Genes (36): GNAI2 COXFA4 COX7C TPD52 UBE2D2 EVI2B NSMCE3 UQCR10 SEC61B NDUFB2 LSM7 IFI27L2 EML6 MYL12A ELK3 HMGB1 ERH GNG5 CORO1A CD27 FAM3C ETS1 PHACTR1 CD38 LCP1 HCST TMED9 MEF2C SELENOH PDIA6 B2M COPE EIF1 COX6B1 SET VDAC1

Column: jciinsight-9-177729-s217.pdf-11-SSR2
Genes (36): HLA-DOB NDUFB4 HMCES PKM TERF2IP P4HB CALR SUMO2 TRMT112 PTP4A2 EDF1 ATP5MC3 REL JAK1 PSMB9 TOMM7 SRP14 TMA7 RNGTT HLA-E TMEM243 NANS RAB11FIP1 ARLN LIMD2 POU2F2 HSBP1 COMMD6 NDUFA1 ZNF706 SRP19 MZT2B HSPE1 ITPR2 TPT1 SHOC2

Column: jciinsight-9-177729-s217.pdf-12-LSM8
Genes (30): SWAP70 NAP1L1 TIMM17A RHOA YWHAZ ARPC4 CCNI CUTA CD46 ELF1 NDUFB8 TPI1 MRPS24 COX4I1 DAD1 STK17A GLRX ACADM TCL1A PPIA HSPD1 BACH1 NACA HCLS1 CTSH SEM1 MOB1A LMAN2 HMGN2 LRPAP1

Column: jciinsight-9-177729-s218.xlsx-Table_E1_upregulated_in_CRSwNP-Gene
Genes (128): DDX3Y TXNIP KIF21A ANXA1 ERN1 EGR1 SOCS3 CITED2 SPAG4 KDELR1 FNDC3B C12orf57 ACAT1 IRF2BP2 ITM2C IL5RA CDKN1A DUSP5 IGF1 AQP3 CREB3L2 IER2 GPR183 ELL2 SLC7A5 UGGT2 ATF3 AHNAK ABCA5 ALDH1L2 MAGED1 CST1 TFF3 NDRG1 ALOX15 HIPK2 UAP1 TIMP1 DENND3 AGR2 LGALS1 SCARB2 H2AC6 MAPKAPK2 RSRC1 RRBP1 BPIFB1 CASP10 TPM4 POSTN DDIT4 JUNB SLC38A2 SDC1 CCDC88C FOXO3 CLCC1 IER3 ACTN4 EMP3 TMEM238 CHST15 CCND2 RPN1 CCR2 ARRDC3 ITGA6 SCGB1A1 SLPI CD63 PERP CAV1 TNFAIP2 TNFAIP3 KRT19 JSRP1 FNDC3A PRDM1 TENT5C XBP1 JUN PECAM1 LIME1 MLXIP TXNDC5 HSP90B1 TRIB1 FOSB NFKBIA CCNL2 GBP5 ELF3 DPEP1 S100A6 CD59 FXYD3 CCR10 IRF4 SEL1L FCRL5 PTP4A3 H1-10 TTC3 SERPINB3 PHPT1 GAS6 CAPN2 PLD3 JCHAIN H1-3 DUSP1 TXN LMNA CRYBG3 WFDC2 PDK1 PHIP FTL ITGA4 ATF5 ITGA8 PABPC4 PRDX4 CEP128 PIM2 RDX ATXN1 TMEM107

Column: jciinsight-9-177729-s218.xlsx-Table_E1_upregulated_in_tonsil-Gene
Genes (208): REL HSPE1 CD52 TCEA1 EVI2B CORO1A NCF1 PTP4A2 SH3BGRL3 SSR2 HLA-A EEF1A1 RAB11FIP1 UQCR10 RGS2 NDUFA1 SUMO2 CFL1 SWAP70 HLA-E PKM HMGB1 MEF2C PDIA6 IFI27L2 CALR LY9 NAP1L1 PHACTR1 CD38 NDUFB2 STK17B B2M SET TPI1 HLA-DMA TMSB10 ISG20 SEM1 ARPC5 FAM107B TCL1A CHCHD2 SELENOH TOMM7 ARPC4 HSPA1B HNRNPA1 CD46 COX6B1 CXCR4 CD79B EIF1 CCNI ST6GAL1 CYTIP GAPDH MARCKSL1 ARLN BTF3 OAZ1 TMEM243 MS4A1 COX4I1 SEC61B HSP90AA1 NANS YWHAB CD79A BTG1 TMEM123 ACTB BACH1 MZB1 RGS13 FAU JUND CCDC144A PLCG2 DAD1 GNG5 TPD52 PRDX1 NSMCE3 JAK1 CD27 HLA-DPB1 TERF2IP DNAJB1 POLD4 NACA COXFA4 LSM8 H3-3A STK17A HLA-DRA RHOA ELF1 CUTA POU2F2 TMA7 TNFRSF13C RASSF6 MZT2B SEPTIN7 UBA52 ATP5MF PPIA CCM2 ATP5MG ARHGDIB PARP1 NDUFB8 YWHAZ ARPC3 RGS1 FAM3C ERH RNGTT BASP1 LCP1 MRPS24 GLRX SEPTIN6 HSPA1A HLA-C HLA-DRB5 VDAC1 RACK1 CLEC2D ITPR2 CD37 HSPD1 HSBP1 SYNE2 GSTP1 TIMM17A CLIC1 SERP1 LSM7 SRP19 ZNF706 PSMB9 VPREB3 HSP90AB1 EML6 HMGN2 SERF2 ATP5MC3 ARPC2 CCDC88A TMSB4X TRMT112 SHOC2 RFTN1 CD53 TMBIM6 PDIA3 LAPTM5 COX7C HCLS1 PFN1 HLA-DOB CAP1 FTH1 GNAI2 ARPC1B HLA-DQB1 CD22 HLA-DQA1 COPE MYDGF RABAC1 TMED9 NPM1 ACADM P4HB OST4 PPIB ZNF331 HMCES TPT1 NDUFB4 CTSH UBE2D2 HLA-DRB1 LRPAP1 HLA-DPA1 HCST PDIA4 LTB IRAG2 EZR SRP14 CD83 EDF1 MYL6 HLA-B CD74 COMMD6 PTMA LIMD2 ELK3 ETS1 MYL12A MOB1A ACTG1 LMAN2
